Gene lists read by software from the paper's tables and supplementary files (Rummagene). Names were converted to human gene symbols, whatever the organism studied; row order is not kept.

Genes (149): ADGRE5 ANKRD28 ARHGAP24 BCL2A1 BTG1 BTG2 CAST CCL3 CCL4 CCL5 CCNL1 CCT8 CD19 CD22 CD38 CD53 CD69 CD72 CD79A CDKN1A CHI3L2 CITED2 CLEC2D CPEB4 CYCS DDX3X DERL3 DUSP2 DUSP4 EAF2 EEF1B2 ERLEC1 ETS1 EVI2B FCRL1 FCRL5 FKBP11 FKBP2 FOS FOSB FYB1 GADD45B GPR183 GYPC H1-10 H1-2 H1-3 H3-3B H4C3 HDLBP HERPUD1 HLA-DMA HLA-DMB HLA-DPA1 HLA-DPB1 HLA-DQA1 HLA-DRA HLA-DRB1 HLA-DRB5 HMGB2 HOPX HSP90B1 HSPA5 IER2 IER5 IFRD1 IRF8 ISG15 ISG20 ITM2C JCHAIN JUN JUNB KLF2 LTB MARCKS MARCKSL1 MDM2 MEF2C MYADM MYDGF MZB1 NACA NCF1 ODC1 PDIA6 PHACTR1 PLEK PLPP5 PMAIP1 PPP1R10 PPP1R15A PRDX4 PSMB8 PSME2 RASSF6 RGS1 RHOH RNF213 RPL10A RPL11 RPL13A RPL27A RPL3 RPL32 RPL34 RPL8 RPLP1 RPS11 RPS12 RPS14 RPS18 RPS20 RPS21 RPS23 RPS27A RPS3 RPS8 RRBP1 RSRP1 S100A4 S100A6 SAT1 SEC11C SLC2A3 SLC38A1 SLC38A2 SOCS3 SRSF7 SSR4 STAT3 STK17B SUB1 TCL1A TCOF1 TENT5C TLE4 TMSB4X TP53INP1 TSC22D3 TSPYL2 VIM VMP1 WDR74 XBP1 YBX3 ZBP1 ZEB2 ZFP36L1
Column: jitc-14-10-s005.xlsx-Data_S3_scRNAseq_BCell_DGE-Data_S3_Differential_Gene_Expression_of_B_Cells_fom_SBRT_vs_Control_Tumors_by_Single_Cell_RNA_Sequencing

Paper: PMC13656130
